Source: Rummagene, which extracts columns of genes from supplementary tables. Genes are given as human symbols even where the study used another organism, and not in the table's order.

Genes (41): AHSP APOBEC3H APOL4 BNIP3 CA1 CAVIN1 CCDC150 CD9 CMPK2 COCH COL6A3 D2HGDH EPB42 FCGR2B GJB6 HBD HBQ1 HERC5 IFI44L IFI6 IFIT1 IFIT3 ISG15 LGALS3BP LHFPL6 LY6E MCAM NEIL1 OAS1 PDCD1LG2 PRTN3 RHAG RIPOR3 RSAD2 RUFY4 SEMA4C SLC4A1 SPATS2L STARD13 USP18 YES1
Column: cc9-5-e0929-s002.pdf-0-TMCC2

Genes (38): ACSM1 ASB1 CALHM6 CDC20 CDR2 COL24A1 CRYM DENND2C DHX58 DIPK1B DLGAP5 DOK6 DYRK3 EGFL7 FOXM1 GRIN3A HJURP HROB KLF1 MET NASP OAS2 OAS3 PTPRG RRM2 RTP4 RUNDC3A SELENBP1 SERPING1 SPECC1 SPMIP8 SPTB STX1A TPM4 TPX2 TTF1 WFDC1 ZBP1
Column: cc9-5-e0929-s002.pdf-1-MSMO1

Genes (41): ABHD17A BTN2A2 BUB1 BUB1B CCNA2 CCNB1 CCNF CDCA5 CLEC2L CORO6 CTSG CXCL3 DGKA DHCR7 EXOC3L1 GFRA2 HESX1 HLA-DMB IFI44 IFIT2 IL31RA ING5 KIF2C KIF4A PLAAT4 PLK1 PROS1 PTTG1 SAMD14 SAMHD1 SNRNP25 SOAT1 SORBS2 SP140 SPC24 SPRY2 SREBF2 SYS1 TFRC TRIP13 XAF1
Column: cc9-5-e0929-s002.pdf-2-MYBL2

Genes (41): ACAD8 ARPC5L BST2 CCNB2 CENPF CFAP126 CIITA CIMAP1B CKAP2L DAB2IP DRC8 E2F8 FAM111B GBP5 HERC6 IFIT5 KIF15 LYPD3 MAD2L1 MKI67 MVD MX1 NFIB PHLDA1 PKM RANGAP1 ROGDI RPAP3 SEPTIN4 SERPINB2 SIGLEC1 SLC35D4 SPAG5 SPC25 TEK TIMP3 TNPO2 TRANK1 WHRN ZCCHC17 ZWINT
Column: cc9-5-e0929-s002.pdf-3-MTCO2P12

Genes (41): ADCY6 ANLN APOL1 C5 CREB3L1 CYP51A1 CYSLTR1 DGLUCY DUSP4 EFNB2 ELANE ERFE ESPL1 GBP3 ISG20 KIF18A KIF18B KIFC1 KIR2DL4 LDLR LGR4 MARVELD2 MELK MGAT4B MS4A3 NCAPH NEK2 NUF2 OASL ORC1 PLEK2 POLQ PRKAG2 SKA3 SLC31A1 SOCS1 SYNPO2 TGM2 TMEM268 TPM1 TROAP
Column: cc9-5-e0929-s002.pdf-4-KNL1

Genes (37): AGRN ASPM BATF2 BIRC5 CDC25A CDCA2 CEL CFAP161 CFAP54 CIT DEPDC1B DIAPH3 EIF2AK1 FBXO39 FFAR4 GBP6 GP1BA HLA-DMA IP6K2 IRX3 KIF20A KY LAP3 LHFPL2 NCAM1 NET1 NSMCE2 ORC6 RAB6B SACK1D SKA1 SQLE STAC3 STAT2 STRIP2 TOP2A VWF
Column: cc9-5-e0929-s002.pdf-5-GSDMC

Genes (40): ACAT2 ASPRV1 ASTE1 C2CD3 CCDC194 CEMIP CEP128 CEP162 CMBL CREG1 CRIP3 ECM1 EDC3 FCGR2C GTSE1 IDO1 IL12RB1 LGALS9 MAPK12 NUB1 OSBP2 PEAK1 PERP PLEKHG2 PLK4 POLB PPBP PSPN PTGES3L RMI2 RNF114 RUNDC1 SCIMP SHROOM2 SLC6A9 SMCO4 SPOP TUBG1 UBE2L6 VAMP5
Column: cc9-5-e0929-s002.pdf-6-IL22RA2

Genes (40): ANK1 ANKRD42 APOL2 AURKB CCDC149 CDCA3 CDHR1 CDK1 CFAP410 CLDND2 DHCR24 DTL EPSTI1 FAM13A GIMAP4 GSTM2 GTF2F1 HBB IL10 IRF7 KIF11 MAOA MPO NCAPG NDNF P2RY14 PARP12 PF4V1 PHGDH PPA2 STIL STMN1 TCN2 TMEM252 TRAF1 TTK WDR62 ZCCHC2 ZNF318 ZSCAN16
Column: cc9-5-e0929-s002.pdf-7-AC105749_1

Genes (38): ANO2 ARHGEF17 CDT1 CENPE CR1L DARS1 DDIT4 DEPDC1 DNAH7 DTWD2 ENO3 F3 FBN1 GMPPB HASPIN HMMR ITGA2B JMJD1C MDK MMRN1 MT-CO3 MVK MX2 PDE4B PIAS2 PLVAP PPP1R7 PRTFDC1 SCARB2 SERINC2 SHCBP1 SIDT2 SMG6 SNCA SSB TMEM92 TYMS YPEL4
Column: cc9-5-e0929-s002.pdf-8-PIMREG

Genes (25): AQP1 CBR1 CBX5 CEP55 CLEC1B CLSPN CSNK1E LCN2 LYSMD2 MAML2 MICB MTHFD1L MYCT1 SEMA6A SLFN12L SUSD3 TASL TBCA TENT5A TICRR TNIP3 USP25 YWHAH ZC3HAV1L ZNF433
Column: cc9-5-e0929-s002.pdf-9-ARHGEF39

Genes (38): ACSF2 ADAMTS3 BBS12 C3orf18 CAMK1 CCDC170 CD101 CIITA CNN2 DBNL DENND11 EEF2K ENTPD5 ENTPD7 FCRL1 GPR84 GRK6 HEATR6 HLA-DMA HLA-DMB HLA-DRA HRK LAMB3 MCEMP1 MEI1 MERTK MINAR1 PCOLCE2 PLK3 PPP1R26 SEMA6B SERPINB1 SLC16A3 SLC51A SRGAP3 TMEM150A UBE2H ZNF555
Column: cc9-5-e0929-s002.pdf-10-SMPD3

Genes (43): AP3B2 ARHGAP4 CD74 CEBPB CFAP126 CILK1 CYSLTR2 CYSTM1 DHCR7 DPY19L3 EMC2 ESYT1 EXOSC4 FCAR FDPS FECH FGR GPR153 HCK HK3 IDI1 KCNG2 LILRA5 LILRA6 LRRC8D MROH6 NBEAL2 P2RY12 PGBD2 PGK1 PGS1 PLAC8 PLD3 SDHC SLCO4A1 SMPDL3A STON2 STXBP2 SUN2 TDRD9 TMEM120A TMEM273 WSB1
Column: cc9-5-e0929-s002.pdf-11-ADGRG3

Genes (40): ABHD10 ACACB ANKRD22 ATP11A BTBD19 CD84 CDIP1 CHMP4C CYBA FBXO9 FRRS1 GALNT2 GOLM1 HS3ST3B1 MGAT3 NAPRT NFKBID NXN PFKFB3 PGM2L1 PIK3R6 POR PPARA PPM1M RGL4 RHOG RNF125 RNF141 SEC24A SLC35B1 SNX8 SPATC1 SRGAP2C SSBP3 STRADB TBL1XR1 TEF TLR7 TWSG1 ZFHX3
Column: cc9-5-e0929-s002.pdf-12-MYOSLID

Genes (42): ACTB ACTR10 AIFM3 ALMS1 ALOX5AP AMPD3 ANO5 APOL4 ARL11 CSF3R FLOT1 GALNT6 GATA1 GFI1B HERC6 HES4 IKZF2 ISOC1 LDHA LRG1 NFKBIA NRROS PCYT1A PFKFB2 PRLR RTN4 SELENON SESN2 SFXN5 SIGLEC1 SIGLEC9 SLC16A14 SLC39A10 SLC4A8 SMS SPRY2 ST6GALNAC3 TECPR1 TSPO UGDH ZBTB42 ZDHHC3
Column: cc9-5-e0929-s002.pdf-13-AC215522_2

Genes (41): AGFG1 ALCAM ATP6V0A2 BCL3 C11orf71 CCDC9B CD300LB CDADC1 CRIM1 CYBC1 DOK2 FCER1G FPR2 GPAA1 GSE1 IFIT1 IL10RB INSIG2 LAIR2 LGR4 LPAR6 MFSD11 MTHFS NF1 NMNAT3 OPLAH PIGBOS1 PNPT1 PPM1K RAB5IF RHOU S100Z SCN8A SFT2D2 SIPA1 SLC12A9 SLC2A14 SLC66A3 TMEM41B USP28 ZNF589
Column: cc9-5-e0929-s002.pdf-14-JAK3

Genes (39): ACER3 AHNAK ANKDD1A ARHGAP10 ARL8A ARPC1B ATP6V1C1 CD82 DDAH2 FGF13 GAS7 GPD1L GPR160 GSTM4 IGIP IL10 LHPP MAPRE1 METAP1 MFF MLLT1 NEDD4 ORMDL2 OSBPL3 PCYOX1L PDP1 PFN1 PLCB1 PLXNA1 RAP2A SAMSN1 SLC1A3 SLC27A3 SPECC1 TRIP13 UBE2Q2 ZMYND11 ZNF57 ZNF823
Column: cc9-5-e0929-s002.pdf-15-SIGLEC15

Genes (42): ACP5 AHCYL2 ALDH1L2 C1orf174 CAMTA2 CPNE5 DHRS9 DPY19L1 ELOA ELP3 GFOD2 GNB1 GPR42 IBA57 KCTD15 LAMTOR5 LARP4B ME2 MED16 MT2A NEK4 NLRC4 PAFAH2 PEAK3 PGAM1 PIP4K2B PKD2 PLEKHG1 PPM1N PRSS27 RETN S100A8 SBNO2 SEL1L3 SIRPA SORT1 SRF TCP1 TOGARAM1 TRPM2 ZBTB7B ZSWIM4
Column: cc9-5-e0929-s002.pdf-16-USP18

Genes (39): ADAM9 ADARB1 BABAM2 BAIAP2 C1orf198 CD44 CEBPZOS CFL1 CTNS DNM2 DYRK4 EHBP1L1 FGD6 FIGN GCLC HLA-DPA1 HLA-DPB1 IFT54 IMPA2 KLHL3 LGALS2 MGA MON1B MYL6 PCGF3 PCSK5 PLIN3 PORCN PTPN4 RAC2 RBMS1 ROMO1 S100A12 SRGAP2B TRPS1 UBE2A WDR37 ZNF839 ZSCAN30
Column: cc9-5-e0929-s002.pdf-17-ALDOA

Genes (42): ACOT11 ACSS1 ALOX5 ARLN CA8 CD300LD CD4 CNR2 CNST DDHD1 DENND4C DYTN FAM117B FAM76A FBXW8 FCSK GPR34 GRAMD1A GRINA GSTM2 MAP3K7CL MAP3K8 MIDN MKNK1 NCF4 NDST2 NFIX NUDT17 ORMDL3 OSTF1 PCYOX1 PDE4D PDGFC RRN3 SHCBP1 SIL1 SLC25A40 TENT5A TFRC TMEM156 XRCC4 YKT6
Column: cc9-5-e0929-s002.pdf-18-MUS81

Genes (40): ADCY3 ADORA2A APBB1IP ATXN1 BLOC1S1 C1orf122 CTNNB1 DBT FERMT3 FKBP1A FLOT2 GCA GIPR GOLGA1 IQSEC2 ITGB7 IVD KMT2A LIN37 LTB4R MAD2L2 MCPH1 MTCL2 MXD3 NABP1 NUP160 PACSIN2 PHKA2 PLB1 PPP1R17 PRR13 RASGRP2 RRAGA S100A9 SAMD4A SEPTIN11 SF1 SPRED2 TMEM106A ZNF438
Column: cc9-5-e0929-s002.pdf-19-ARPC2

Genes (27): ACSM3 ACTG1 C1orf162 C5 CD244 CD2BP2 CD53 CMTM4 DYSF EHMT2 EPHX1 GRPEL1 IRGQ JPH4 KLF7 NR1D2 NT5DC1 PHTF2 PRDX3 PRKAG2 PRKAR1A PSMD4 SEMA7A SP4 TRAPPC1 TSPYL4 UBE2J1
Column: cc9-5-e0929-s002.pdf-20-GYG1

Genes (12): DHCR24 DHCR7 EBP FDFT1 HSD17B7 KCNH7 LBR LSS MSMO1 NSDHL SQLE TM7SF2
Column: cc9-5-e0929-s001.pdf-0-Lipid_Metabolism_Genes

Genes (12): CYP4A11 CYP4A22 CYP4B1 CYP4F11 CYP4F12 CYP4F2 CYP4F22 CYP4F3 CYP4F8 CYP4V2 CYP4X1 CYP4Z1
Column: cc9-5-e0929-s001.pdf-0-Unnamed_0

Genes (12): ALOX12 ALOX15 ALOX5 APOB CYP39A1 CYP46A1 CYP51A1 HMGCR LOX PCSK9 PTGS1 PTGS2
Column: cc9-5-e0929-s001.pdf-0-Unnamed_1

Genes (11): ABCA1 ABCG1 APOA1 CETP LBP LCAT LDLR LIPE LPA PLTP SCARB1
Column: cc9-5-e0929-s001.pdf-0-Unnamed_2

Paper: PMC10270496
